Paper: PMC11969024
Source: Rummagene, which extracts columns of genes from supplementary tables. Genes are given as human symbols even where the study used another organism, and not in the table's order.

Column: 42003_2025_7778_MOESM1_ESM.pdf-59-Unnamed_0
Genes (25): C5AR1, CCL1, CCL11, CCL15, CCL17, CCL18, CCL19, CCL2, CCL20, CCL22, CCL25, CCL28, CCL3, CCL4, CCL5, CCL8, CX3CL1, CXCL1, CXCL10, CXCL11, CXCL12, CXCL13, CXCL14, CXCL5, CXCL8

Column: 42003_2025_7778_MOESM1_ESM.pdf-60-Chemokine; 42003_2025_7778_MOESM3_ESM.xlsx-Fig_s6a-iuphar
Genes (41): CCL1, CCL11, CCL13, CCL14, CCL15, CCL16, CCL17, CCL18, CCL19, CCL2, CCL20, CCL21, CCL22, CCL23, CCL24, CCL26, CCL27, CCL28, CCL3, CCL4, CCL4L1, CCL5, CCL7, CCL8, CX3CL1, CXCL1, CXCL10, CXCL11, CXCL12, CXCL13, CXCL14, CXCL16, CXCL2, CXCL3, CXCL5, CXCL6, CXCL8, CXCL9, PF4, PPBP, XCL1

Column: 42003_2025_7778_MOESM1_ESM.pdf-61-Chemokine; 42003_2025_7778_MOESM3_ESM.xlsx-Fig_s6b-iuphar
Genes (19): CCL11, CCL19, CCL2, CCL20, CCL22, CCL28, CCL5, CCL8, CX3CL1, CXCL1, CXCL10, CXCL11, CXCL16, CXCL2, CXCL3, CXCL5, CXCL6, CXCL8, CXCL9

Column: 42003_2025_7778_MOESM1_ESM.pdf-62-Chemokine; 42003_2025_7778_MOESM3_ESM.xlsx-Fig_s6c-iuphar
Genes (36): CCL1, CCL11, CCL13, CCL15, CCL16, CCL17, CCL19, CCL2, CCL20, CCL21, CCL22, CCL23, CCL24, CCL25, CCL26, CCL28, CCL5, CCL7, CCL8, CX3CL1, CXCL1, CXCL10, CXCL11, CXCL12, CXCL13, CXCL14, CXCL16, CXCL2, CXCL3, CXCL5, CXCL6, CXCL8, CXCL9, PF4, PPBP, XCL1

Column: 42003_2025_7778_MOESM3_ESM.xlsx-Fig_1b-chemokine; 42003_2025_7778_MOESM3_ESM.xlsx-Fig_2a-chemokine
Genes (21): CCL1, CCL11, CCL15, CCL17, CCL18, CCL19, CCL2, CCL20, CCL22, CCL25, CCL28, CCL3, CCL4, CCL5, CCL8, CX3CL1, CXCL10, CXCL11, CXCL13, CXCL14, CXCL8

Column: 42003_2025_7778_MOESM3_ESM.xlsx-Fig_3a-chemokine
Genes (10): CCL14, CCL19, CCL21, CCL23, CCL5, CCL7, CCL8, CXCL11, CXCL6, CXCL9

Column: 42003_2025_7778_MOESM3_ESM.xlsx-Fig_4b-chemokine; 42003_2025_7778_MOESM3_ESM.xlsx-Fig_5a-chemokine
Genes (24): CCL1, CCL11, CCL15, CCL17, CCL18, CCL19, CCL2, CCL20, CCL22, CCL25, CCL28, CCL3, CCL4, CCL5, CCL8, CX3CL1, CXCL1, CXCL10, CXCL11, CXCL12, CXCL13, CXCL14, CXCL5, CXCL8

Column: 42003_2025_7778_MOESM3_ESM.xlsx-Fig_6a-chemokine
Genes (9): CCL2, CCL21, CCL23, CCL3, CCL7, CCL8, CXCL10, CXCL11, CXCL12

Column: 42003_2025_7778_MOESM3_ESM.xlsx-Fig_9c-chemokine; 42003_2025_7778_MOESM3_ESM.xlsx-Fig_9d-chemokine
Genes (46): CCL1, CCL11, CCL13, CCL14, CCL15, CCL16, CCL17, CCL18, CCL19, CCL2, CCL20, CCL21, CCL22, CCL23, CCL24, CCL25, CCL26, CCL27, CCL28, CCL3, CCL3L1, CCL4, CCL4L1, CCL5, CCL7, CCL8, CX3CL1, CXCL1, CXCL10, CXCL11, CXCL12, CXCL13, CXCL14, CXCL16, CXCL17, CXCL2, CXCL3, CXCL5, CXCL6, CXCL8, CXCL9, PF4, PF4V1, PPBP, XCL1, XCL2
